Paper: PMC10135835
Source: Rummagene, which extracts columns of genes from supplementary tables. Genes are given as human symbols even where the study used another organism, and not in the table's order.

Column: biomolecules-13-00604.nxml--GENE; biomolecules-13-00604.nxml--PROTEIN_and_Alternative_Names
Caption: 13 gene products which are different from each other by structure, expression and localization (**Table 1**)  HSP70 family proteinsHSPA1AHSPA1BHSPA1LHSPA2HSPA5HSPA6HSPA7HSPA8HSPA9HSPA12AHSPA12BHSPA13HSPA14
Genes (12): HSPA1A, HSPA5, HSPA1L, HSPA6, HSPA12A, HSPA8, HSPA1B, HSPA14, HSPA2, HSPA9, HSPA12B, HSPA13
